Paper: PMC13284905
Gene lists read by software from the paper's tables and supplementary files (Rummagene). Names were converted to human gene symbols, whatever the organism studied; row order is not kept.

Column: v1.xml-Table_2-Gene
Genes (9): LMNA, DMD, TTN, BAG3, PLN, MYH6, TNNT2, MYBPC3, PKP2
